Paper: PMC3977468
Source: Rummagene, which extracts columns of genes from supplementary tables. Genes are given as human symbols even where the study used another organism, and not in the table's order.

Column: BMRI2014-945169.nxml--Target_mRNA
Caption: TLR expression may be one of the effective points at which miRNAs target TLRs (**Table 2**)  Verified targets of miRNAs in TLR-signalling pathwayReceptorsTLR4TLR3TLR2Signalling proteinsIRAK1TRAF6IRAK2MyD88IRAK4TRAF4FADDIKKβIKKεTAB2RIPK1TIRAPBTKIKKαMKK4STINGISGsTranscription factorsP38 MAPKNF-κB1NF-κBp65STAT3C/EBPβPPARγp300FOXP3Ets2Functional cytokinesIL-8RANTESIFN-αIFN-βTNFIL-6IL-10IL-12p35IFN-γIL-12p40Regulators moleculesACHEPDCD4SHIP1SOCS1Notch1CaMKIIalphaPCAFCISSOCS4SOCS3MKP-1
Genes (33): ACHE, BTK, CAMK2A, CCL5, CISH, DUSP1, EP300, FADD, FOXP3, IL10, IL6, INPP5D, IRAK1, IRAK2, IRAK4, KAT2B, MAP2K4, PDCD4, PPARA, RIPK1, SOCS1, SOCS3, SOCS4, STAT3, STING1, TAB2, TIRAP, TLR2, TLR3, TLR4, TNF, TRAF4, TRAF6
